Gene lists read by software from the paper's tables and supplementary files (Rummagene). Names were converted to human gene symbols, whatever the organism studied; row order is not kept.

Genes (5): SOX9 CDH1 AQP4 ATP1A1 PAX2
Column: lnad047.nxml--Species

Genes (7): CENPF SLC12A1 PPP1R1B VCAM1 IGFBP5 PAX8 CDH6
Column: lnad047_suppl_Supplementary_Table_S1.pdf-0-Unnamed_0

Paper: PMC11749593
